Paper: PMC8959603
Gene lists read by software from the paper's tables and supplementary files (Rummagene). Names were converted to human gene symbols, whatever the organism studied; row order is not kept.

Column: elife-71008-fig2-figsupp7-data1.xlsx-HF_vs_CTRL-ENSEMBL_ID; elife-71008-fig2-figsupp7-data1.xlsx-HF_vs_CTRL-Gene_Symbol
Caption: (N = 5) and chronic ischemic heart failure patients (N = 5). Refer to **Figure 2—figure supplement 7—source data 1**  Expression of cardiac fibroblast-enriched genes in human left ventricular biopsies from healthy and chronic ischemic heart failure patients
Genes (21): SH3TC2 GUCY1A1 BMX DLG2 GPM6B OLFML1 MSC MFAP4 FXYD6 GUCY1B1 FRZB FNDC1 ASPG OAS2 PIGZ TBX20 ITGA4 RCSD1 CMPK2 APCDD1 HSD11B1

Column: elife-71008-fig1-data1.xlsx-genes_by_cellular_localization-2000-2016_QIAGEN_All_rights_reserved
Caption: 1281 highly expressed genes common to all fibroblast types, comprising the generic fibroblast signature (**Figure 1—source data 1**)  Microarray data: highly expressed genes common to all organ fibroblast populations, classified based on cellular process or cellular localization
Genes (1067): SUMO2 CARHSP1 RPL36 GFUS EIF4E UQCRHL FGG CYP2C8 MVP TGFB1 TLN1 ACTN4 OMA1 COX6A1 LSM2 ABLIM1 TGFBR2 MMADHC PLEC MT-CO2 CLTC LAMP1 PSMC2 TPT1 OAZ1 AIF1 PRDX2 POU6F1 RNF187 SERPINA3 SDF2L1 MYOCD SLC20A1 STRN4 RAB34 EIF1AY ALDH3A1 SRP19 SEL1L GSTP1 ZYX ZBTB7B NDUFV2 DEGS1 CDC16 RTN2 ELOVL6 SLC25A4 PPP1CA ACOT11 GABARAPL1 ELOC ARPC3 RPS7 CYP2U1 PABPN1 SMAD2 SSRP1 PSMA2 PYHIN1 NENF MDM2 TIAM1 SLC1A2 PIGA LSM7 MIA3 RPS3 NACA UBXN1 FAU ANAPC4 CTBP1 RPS6 RPS11 LITAF PPARA PPARD RNASEH2C KARS1 TCF25 BLOC1S1 UBTF PPIB PLP1 MT-CO3 NDUFA3 PTGES3 GNAI2 SSR1 ERH TMEM63B ATP2B2 JKAMP SLC39A7 GPX8 SF3B5 FBN1 THYN1 SUB1 ATXN2L TMED10 SMARCA4 POLR2G PSMD2 CCT2 PPP2CB TXNL4A AIMP2 ZDHHC7 NDUFB6 CREB3L1 PGS1 DNAJB9 MYB ATP5MG AEN BRCA1 PDGFB RHOA DCTN3 AMMECR1L EBP TMEM132A PCBP2 ASNS RRP1 UBR5 PMM1 IGF1R TIMM17A BNIP2 PSMD12 ARF1 TUBA4A LRP6 TUBB1 GPI CCT5 RPL18 VOPP1 PREX1 MYBBP1A CXCL11 AKR1B1 NDUFB10 RPL14 DACH1 KLF6 MTM1 MAFB IPMK PSMC4 CSNK2B USP14 RPS28 HIF1A FGF1 ATP5F1B TMEM109 MYH2 FAT1 MT-ND2 ARPC2 ALKBH5 SPTLC2 DMWD NDUFA1 PRPSAP1 EIF4H PML NDUFA13 STX4 HOXD10 SAR1A FBLN2 FGFR1 DCTN6 TRIM35 LSM5 PHLDB1 PGK1 PAK4 EHD1 SMO AGPAT4 PRKAG3 PALM2AKAP2 DNAJA1 COPB2 TNFRSF12A PLG DYNLT1 ATXN3 HMG20B TRNAU1AP PEBP1 IGF2BP1 LEMD2 NDOR1 CUL4A SYVN1 P4HB COX8A SRPRA RPS5 BTRC MAP3K1 PRDX5 ING1 SPG7 USE1 HSP90AB1 EHHADH C6orf89 CTPS1 MT-ND3 ELK1 NDUFV3 ZNHIT1 UBE2I TXN SP110 MFN2 EN1 NXF1 IL1B RPS2 TUBB2A PSMA8 PA2G4 TFEB PDCL ERBB2 BARD1 CNN3 CCN1 TGFBR1 COL4A3 DDX24 DNAJB1 GLIPR2 RPL26 MYL9 NDUFB9 SERPINB6 EEF2 CDK2AP1 MYBL2 YWHAH ARHGEF12 TMEM59 SMAD4 CHMP2B SMAD7 MAGED2 PSMC3 SSU72 PDGFC NPM1 PAFAH1B2 FTH1 CLIC4 NDUFB8 GABARAP RPS12 JUND CTSZ PRPF8 POLG PNKP PSMA3 RPL41 VHL IL10RA CD164 VPS28 SELENOK DBP TIMP3 PRKAR1A MRPL51 CUL2 RPSA MRPS6 DENND5A GOLGA3 RAC1 MDH2 CDIPT RPL5 ACADVL PAFAH1B1 EPN1 NME2 ADIPOR2 SDHB LSM3 YBX2 RPL27A MCFD2 EEF1D MYH10 DDIT4 PSMA5 SEC24D TEF SERF2 YIF1B APOE FLNA IMPDH2 IMP3 TAOK1 NAPA RLIM PCBP1 LGALS1 HSPA5 ACBD3 LUZP1 EIF3G EEF1A1 HDLBP SRPK1 ANXA2 ERG SMTNL1 CHCHD4 FAS HMGN1 RPLP1 DGCR8 ANAPC13 C5orf15 PTP4A2 ZPR1 MT-ATP8 KAT2A SERINC1 S100A11 RTN1 SMPD1 DDX6 RPL24 RPS20 PDE4C SLC25A3 LSM4 PSMD4 KCNAB1 DSP KLF5 ATP6V0C PLA2G5 HTRA2 BTF3 TIMM23 RTL8B RELA NDUFC2 SYNGR2 FKBP11 PPARGC1B APOA1 NDUFA12 HSF1 ZNF408 TUBA1A UGGT1 RUVBL1 HCCS COMT CBL SERPINE1 IQGAP1 JUN LASP1 SFXN3 COX5A VCP ALB GNAS MYC RBM3 PSMD1 RPS19 OGDH PDCD5 ATP5F1C NOTCH2 LEPROT INHA SRSF7 CTSB TSPAN3 UBA1 SHISA5 SURF1 FOLR1 FMR1 XBP1 LSS NDUFS3 CAV1 AMD1 GNB1 NID1 CRIP1 PNN ERO1B EDEM1 TNFAIP1 SMARCA1 TNF S100A1 MKX NONO GLIS2 CD44 PIN4 MAPK10 ADD1 CFL1 TTC13 MRPS7 VDAC1 VIM SF1 DAB2IP SPCS1 EIF4A1 SLC9A6 PAQR3 ACTR10 FDPS HPRT1 LUC7L2 ZNF622 RPN2 ACLY PCOLCE ACTG1 ITM2B FGF18 WBP1 RCN3 BAG1 TMED2 ACSS2 RPS9 POR SCAND1 SORL1 WDR1 TMPO ARPC5 ACTR1A THY1 SLC3A2 ANGPTL4 RPL35 TMBIM6 ARF4 CCND2 PIK3R1 NT5E SYNRG GOLGA7 COPS6 TSPAN4 FKBP1A GTF2I RPS4Y1 CDC34 AOC2 PRKAA2 MAPKAPK3 ZCCHC9 MT-CO1 DNM2 RPS6KB1 ADAM15 MTIF2 EFEMP2 HPF1 CSF1 HTT HAP1 POLDIP3 PBLD NDUFS4 RAB14 RPL39 HNRNPU COMMD1 GAPDH AHNAK COPS5 LRRC8A NRL MFGE8 ATP5PF ELAVL1 FGB FLI1 TSEN34 GMFB EIF3D SLC10A1 ENO1 CHRM1 ACTA2 RPL27 IDH3G SRP14 RPS10 DNAJC5 SKI THBS4 RNF6 RIT1 ATP5F1D ATP6V0E1 CYB5R4 ITGA3 USO1 SEC11A ALDH1A2 ST3GAL6 CYBA SUMO1 ATP6V1F MED28 CSRP1 FTL HSP90B1 GNA13 EIF4G1 ACO2 HACE1 ESRP1 MT-ND4 DBI ARF3 GSN ESRRA GPS1 MED30 CTTN KANK2 MORF4L1 TP53 SUN2 PRKCSH TNK2 AK1 RPL18A FSTL1 PPP2R2C ACAA1 RPS27L INSR RABAC1 EEF1B2 PSAT1 MTHFD1 RPL37 PTPN1 CSTB NFE2L2 CUL5 APRT FNTA ARPC1B GDI2 SSR4 TP63 BPTF SRA1 PSMD14 TUBB GHITM PACSIN2 HNRNPK TRA2A RPS29 HADH MC4R SERPINH1 DYSF ZC3H11A RER1 RTN3 PIAS1 PRMT1 STX5 MYH4 CCND1 CARM1 COX7A2L TBCA PABPC1 AHSA1 ARHGDIA CCDC138 CUL4B TLE5 MICAL1 HGS PARK7 MPG COX4I1 EIF3M TIMP2 PDE1C NDUFA5 DNAJB11 MGAT1 LSM1 CIB1 BMX KCTD9 ERP29 PPARGC1A NRG1 AGPAT3 SLC27A1 DYNC2I2 EIF5A IL18 MET FIS1 ZMIZ1 AGTR2 AGTR1 RPS27A SEC61B ATP5MC3 DCC GNG5 RPL31 SH3BGRL3 RPL28 MRPL14 RPL17 TRIM72 PXDN RPL23 CLOCK ITGB6 PSMA7 PHLDA3 AKAP12 SLC12A4 LSP1 FOXO1 YWHAG ATF4 CKAP4 EHD2 LEP CCM2 SH2D5 NT5C KIF5A YWHAE PTP4A1 FGF2 MEF2D LMAN1 MAX S100A6 EGFR SIDT2 ACOT13 HAX1 LARP1 RPL37A NREP TSC2 KIF20A NRP1 DAD1 PPP1R14B ANAPC5 BRD2 COX7B CAPN2 PSMB5 BARX2 ARHGAP26 SP3 LRRC31 FXN RAN SEC22B SOD1 CHPF DDB1 ITSN1 KDM5B NUCB1 LIN28B SNRNP70 PCDHGA9 GNAO1 TTK EPHB1 ECPAS SF3B3 BMP2 ADAM9 LXN FOXD2 INF2 MRPL11 VAPB ATP5MC2 TRIP6 LOXL1 EHMT2 CLCN5 ELOVL1 ANXA5 UQCR11 FAAH LRP1 SNRPD1 HDAC1 WWOX RPL15 RTL8C RPL19 NR3C1 ATM WSB2 THRB HSPB1 USF2 SIGMAR1 RNF7 PTP4A3 KLHL22 TIMP1 UBC RBBP7 RYR1 RPL7 DAXX CHD4 IL5 P3H1 PSEN2 ODC1 RPL4 RETNLB NIBAN2 MAPT POLR1B HMGA1 RPS8 PSENEN ARHGEF25 PSMC1 UBE2B MLF2 ALDOA CTNND1 TXN2 RPL11 PDIA3 CHD3 RPS16 CORO1C ATOX1 SMAD3 HMOX1 HNRNPC SCAMP3 HNRNPF GNA12 PPIC MORF4L2 CYBB ARHGEF2 RPLP0 RHOC PI4KA H1-6 ERN1 TMBIM1 MTCH2 CRELD2 EIF3C TRIM41 WTIP RPS15 OSM APP CCN2 IL3 GGA1 SSB INHBA RPL36AL ACOT2 RPTOR RPL3 EGLN2 NUTF2 UCHL5 EHD4 ATP5MF TIMM13 EN2 PRKG1 CACNA1C MIF RPL13A LSM8 CS PLEKHG2 CPT1C CHEK1 FBXW4 CGA NR3C2 SLC13A1 CD63 HNRNPA1 MTCH1 PSEN1 RPL6 MSN ATP6V1D PNPLA8 RPL30 NDUFB4 ILK AKT1 SLC6A8 APBA1 TAGLN RAB4A ANXA1 DERL2 RFX1 CALR PAFAH1B3 PAM16 VEGFA COL3A1 NDUFS7 DDOST PIKFYVE VDAC3 IDH2 PTPN11 CHCHD2 EDF1 CLTA NCOA5 LMAN2 CSNK1E TMED9 GOSR2 UCP1 MAP4K4 FBXO3 GNB2 HNRNPA2B1 HSPA8 B4GALT1 SUPT5H AURKA COPA AEBP1 NDUFV1 SEC31A PTEN MYO9B TIMM21 NUDT3 CDV3 RPN1 SURF4 LMNA GTF2F1 COL5A1 PSMB4 IFT140 SLC6A4 ATP5F1A MAP3K14 RPL13 KCNJ11 NDUFA2 CDK4 UTP14C VAPA POMP SMYD2 UQCRC2 WT1 HM13 EIF2B2 IFT27 DDR1 TRPC4AP SCO2 ITGB3 TKT NFIC SEMA7A ENG ACE2 CNR1 ACTB GTF2B HP1BP3 TK1 PPARG KRAS CTSV CTNNB1 PRL SYNCRIP PTK2 TTC38 CLIC1 WWC1 ATP5PD FZD8 PTPRM ACOX1 RPL10 HK1 IL13 GADD45G IK PRKAR2A SMAD1 SQLE SPSB1 GPX4 TUBA1C NQO1 MBD3 UBE2V1 CSF3R CCNT1 SPCS2 RPS15A E2F4 FLNC AURKAIP1 EMP1 GANAB PBXIP1 NDUFB3 BMP1 HDAC2 ANXA7 SELENOM PSMA6 ADRB1 SSR3 GLRX3 NEIL2 NSFL1C HSP90AA1 MYL6 BACE2 ATF5 ITGA9 NR4A1 EIF4EBP1 E2F1 MYH9 SDHD MSTN XPNPEP1 PITPNA ARFGEF2 CNN2 PDRG1 YWHAQ AP1S1 ALKBH8 ALDH2 CNGB3 SNX17 HNRNPM PTGS2 HBB AP2M1 RPL7A COL1A2 GLG1 RPS14 CAPNS1 RBBP4 NISCH ACTR3 RPL10A YBX1 SEC61A1 RNASET2 SEC24C MRPS12 TRAF7 DYNC1H1 EEF1G GPX1 BCLAF1 PSMA1 ABCB4 WNT3A RPS24 DHX9 DCTN1 CREB5 OSBPL5 FKBP10 CSNK1D DRAP1 ATP5MC1 RICTOR RPL9 BCL2 XDH RPL22 SRP68 PDIA6 SLC39A1 RPS18 TSPO GH1 NDUFB7 SEMA4C YAP1 HSPE1 MAGED1 RPL12 DECR1 EIF3K PLXNB2 CD38 CANX BTG3 COL1A1 AXL RPS26 MRFAP1 NCOR2 UQCRQ RTRAF LMF1 NDUFA7 RHOJ RGL1 HSD17B10 UBE2J2 CYB5B ANTKMT INS
